Source: Rummagene, which extracts columns of genes from supplementary tables. Genes are given as human symbols even where the study used another organism, and not in the table's order.

Genes (13): BTG2, CDKN1A, DDB2, GML, HRAS, IGFBP3, MDM2, PCNA, SH2D1A, TP73, TRPM2, TYRP1, VDR
Column: mmc1.docx-0-Gene_symbol
Caption: Multimedia component 1

Paper: PMC10201666
